Paper: PMC8738726
Gene lists read by software from the paper's tables and supplementary files (Rummagene). Names were converted to human gene symbols, whatever the organism studied; row order is not kept.

Column: 41467_2021_27767_MOESM2_ESM.xlsx-Py_RNA_DEseq2-Gene_Name
Caption: First, using P. yoelii **1**  Supplementary Data 1
Genes (600): SLC35A2 CIAO3 FEN1 TRAPPC1 PCK2 PRPF3 COQ5 VPS45 CETN1 TCP1 NOP56 PPEF1 ARFGAP2 SLC31A2 SUPT4H1 VPS29 RRP36 PSD COG6 SDHB PABPC3 CDC50B TPT1 DPH2 C9orf78 TARS1 DDX27 SRP19 MMGT1 HACD1 HSPE1 NOP58 GTPBP4 TRA2B MDM2 SGMS1 GAR1 CHMP2A POMP PHB2 EMC1 RPS12 ZDHHC3 SAMM50 RPS10 NUTF2 POLR2I NEDD8 ABCB6 PEBP1 ATP23 ADSS2 TMCO1 BUD31 CIAO1 EIF3A SGMS2 RPS6 VIT BCKDHA POLR2B SNRPD2 MBD5 SF1 ABCB5 SRP54 KDM1B UMPS HMGB3 NFS1 ELP3 EGLN1 HDAC1 WDR26 SETD7 SOD2 KDM1A SLC5A7 RPS18 COG2 ZDHHC9 RIOK2 ANXA2 DCP2 WBP1 TRMT61A UQCRB PRPF18 TOMM40 RPN1 PSMD14 SUPT5H DNA2 FCF1 NOP10 ZDHHC5 HSP90B1 MAS1 DHX9 PTGES3 ORC5 RNF5 WDR12 SUPV3L1 NTHL1 GRWD1 HMGB1 RPS27 COX14 TSN CENPA OLA1 ELF1 SF3A2 KMT5A METAP2 NEK2 UQCRQ EXOSC6 VWA1 PIKFYVE SUPT6H MPST POP4 ISYNA1 SMC2 CIAPIN1 DDX19B SNU13 VPS53 CUL1 WBP11 PSMC5 DDX5 SEC24B STX6 METTL3 HAT1 KRI1 RFC1 UBE2N DNLZ TERF1 GLO1 TGFBR2 PABPC1 DDX55 PEX19 VPS35 BUD13 HSPD1 SRSF12 EIF3D CWC15 YRDC ZDHHC2 BNIP1 COQ3 DHX15 WRN CCT5 EIF3I DPH3 GPAA1 NOL10 TRAF3IP2 WDR3 RPS19 RAB6A MPV17 BRF1 CDC20 MCM3 DPH7 CLP1 UBA2 CCT4 PSTK STK3 CPO LYRM4 DDX41 PRPF8 PLP1 CNOT9 MED11 RPN2 NCR1 DCX OAT POLR2L TMEM43 NFU1 EIF3L CCT3 APEX1 PRL ABCB4 TRAPPC4 PPAT EIF5 CELF1 BRI3 RPS11 TAF10 HSPA1A MED20 AIP SMC1A POLR1C POR CDIPT RPL35 UBE4B POLR2F TCF25 POLR3B PNO1 PPP4C RAB2A CDC5L NEK1 COX5B KRIT1 UBE2I H2BC21 GOT1 RRP9 RPL23 CYP26A1 SNRNP27 ARF1 COASY GCG MCM5 SKP1 DHX38 PROK2 MDH2 CETN2 ISCA1 DHX36 GLTP PDCD11 SACM1L RANBP1 INTU ABCG2 CHAF1A TSR3 PIGL RPS9 WTAP RTN1 EXOSC10 LSM4 STK4 TMA7 DPH1 DNTTIP2 EIF3H SF3B1 RBM25 RRS1 SEC13 DHX8 RPS2 SMARCA1 WDR36 PABPN1 MSH6 DDX23 DPYSL3 UCHL3 ZRANB2 RPL3 POLR2G EIF3C EIF3K SLBP ORC2 ZDHHC8 EIF5A EIF3G SRPK2 TMEM171 NCBP2 TOMM22 POLR2J PWP2 CDC40 TIMM17A ERCC3 SART1 SNRPF MPHOSPH10 CTDSP1 UTP25 CYP24A1 USP39 AKTIP POLR2A PRPF38A DDX1 DNAJC19 AP1M1 NAB2 PRPF6 SEC63 HMGB4 SOFU1 SLU7 RRP8 PPP3R1 NDUFAB1 FLNA BDP1 EDF1 SF3B2 ROM1 RBM22 GP2 UTP6 EGLN2 BOP1 SF3B5 APP SMC6 ORC1 APEH KRR1 LGMN SLC17A1 MUS81 DDX47 AURKB SRPK1 UBA3 NEK3 RPS4X TKT OMD XAB2 TSR1 CNOT1 OSBPL2 TIMM50 BCKDHB ERCC2 RPL31 NDC80 PTPA EBNA1BP2 NMNAT1 PREB SNRPC CDC6 REEP5 RPL4 CLK1 RPL36 LCMT2 ZNF2 SEC61B CPSF3 VMP1 SEC24A URM1 SNRPD3 CMC1 SEC61A1 ZDHHC7 EIF3M USP13 TIMM13 RACK1 PARK7 CCT6A MED10 HMGB2 SENP2 COX6B1 PRPF31 RPL27 RPS24 NOP2 CCL19 EIF3E SCFD1 CCDC124 ZNF335 GMPS CCT7 DAD1 DIS3 MCMBP SNRNP200 CTU2 CHD1 TNNI3 RPA1 MRE11 ATG5 PEPC POLR2E MCM2 EIF4A3 TRAPPC2L FH PIGQ HAS1 MCM9 SF3A1 SMC5 UTP4 SNRPG UNG CCT2 SENP1 VPS26A DDX39B CHAF1B ALAS1 MCM6 HPRT1 IMP3 NMT1 RPS21 RFC2 MCM4 CWC22 DNM2 GARS1 TPRKB EYA1 RPL6 RER1 NMD3 EEFSEC UROD SF3B3 SHOC2 DDX31 SF3B6 LSM7 EMC2 DPYSL2 POLR2K RFC5 GMDS EXOSC9 GLS DDX51 COX19 RPL37 AGXT LSM8 PPA1 ATXN3 SNRPA PES1 ALDOB CLK3 DAB2 CDC50A UQCR10 KIF11 THOC2 CCT8 PNP PDF GRN DKC1 PAM16 COQ2 NUP205 ARFGAP1 PSMD3 DMC1 SPC25 PLVAP SF3A3 BTF3 SRPRB DBT U2AF2 MYL12B DBR1 CNOT2 CRIPT TAMALIN TRAP WDR46 SMPD2 GAPDH AK1 RIOK1 DNAJC5 GTF2H5 MORN1 TIMM23 NSF RCL1 RPL21 CLC EIF3B SSB FLVCR2 ADA GTF2H4 TAF7 HDAC2 AURKC CTPS1 DPH6 SYVN1 POLR2C PPOX DPM1 DUSP12 UQCRH VPS4A SMC4 KDELR1 DDX52 NEMF HINT1 UTP15 RPA2 PAIP1 EIF3F PIGA EMC8 KAT2A MCM7 NCAPH TRAPPC3 PTH2 ABCE1 DPYSL4 NPLOC4 CYP19A1 IMP4 POFUT2 ADA2 TERT CELF2 PSMC2 SPO11 UBE2M RPS3A EIF4G1 TIMM44 RPA3 UFD1 GLRX SPPL3 UTP11 POLR2H TYW1 MZT1 GBP2 RPS26 TRMT1 SECISBP2 PRKG1 RING1 ERCC4 RPS15 AHSA1 RBM34 NUBP1 PGM1 RPL34 SENP3 SCD MAK16 U2AF1 PANK1 SMC3 CNOT4 CS RPL29 SRSF4 RAD51 TRMT112 ATG3 EMC4 SNRNP40 NEK4 COX10 MND1 HCCS U2SURP GLUD1 RPL32 SNRPB2 RTCB TRAPPC8 OSGEP

Column: 41467_2021_27767_MOESM2_ESM.xlsx-Py_proteomics-Protein
Caption: First, using P. yoelii **1**  Supplementary Data 1
Genes (469): PALM CCL4 ZNF335 RBX1 SF3A3 RPS24 PTPA EMC2 RPN1 EIF4A3 RPL38 USP39 RPL34 HCCS TSR3 DDX1 PIGK ADA2 PPOX PEX19 EIF3D ATG3 CETN3 DHX36 PRPF4 POLR2B SEC24B PRL TPRKB SNRNP40 UTP4 BDP1 SRP68 NOP56 OLA1 NDUFAB1 ABCB5 DHODH RBM8A PDX1 GPAA1 SF3B2 CIAPIN1 PCSK2 NUBP1 RPS12 TRA2B UQCR10 RPS26 PSMD14 AQR SEC61A1 NIP7 RPS2 KAT2A RPS11 DGAT1 SDHD GK TARS1 SEC63 GCG TRAPPC3 NCBP2 SRCAP NMD3 PWP1 PNKP SRP14 PTH2 SUPT4H1 POLR2A UBE4B DPYSL2 DDI1 PPP4C FEN1 UTP11 VPS45 WIPI1 USP14 CELF1 RTCB U2AF2 RPS19 MT-CO3 SF3B6 DPH7 RPL23 TRAPPC2L KDELR1 TRMT1 EIF3G EIF3M PIK3R4 HMGB1 LSM2 TAMALIN SNRPB2 GGPS1 SEPSECS APEH BCKDHB PDXK TIMM9 DDX60 SRPK2 RER1 TRAPPC8 NOP58 PABPC1 NMT1 PSMC5 SNRPF AURKC MDH2 USP13 TIMM17A EIF3E IMP4 SLC17A1 PRPF6 RRP9 MCAT PPEF1 LSM1 PSMC2 POMP DPYSL4 SNRPG SF3B3 ZDHHC3 EIF5A MORN1 KRT1 FH VPS29 CHD1 ROMO1 DDX23 CCT3 TP53RK FCF1 UCHL3 RPL4 PREB SMC5 FLNA SMC6 SUPT5H UQCRB TKT CETN1 RFC3 DBR1 RFC4 RPS10 HM13 VPS26A CCT5 EDF1 GMDS CYP24A1 EIF3L ZDHHC7 TIMM23 DDX5 COX5B APP DDX51 SNRPD3 TBL3 DDX19B RAB2A BUD31 COQ5 SF3B4 KRR1 CNOT1 WDR12 RPA3 MYL12B RFC5 CIAO1 PRPF31 PRMT1 MT-CO2 UPF1 TCP1 EIF5 RPS18 KRIT1 CARM1 GARS1 VPS4A VPS35 MAS1 NNT RAB18 RPS27 PRPF3 SNRPD1 CHMP2A HSPD1 HMGB3 HSPE1 CNOT4 PPP3R1 DNAJC5 COG2 LSM6 ROM1 RPL37 UBE2N HSPA1A ERCC3 LSM3 AHSA1 GAPDH CCT4 SMC3 EMC4 DDX39B PPA1 SRSF12 RPL36 POLR1C NPLOC4 SNRPD2 TOMM40 EFTUD2 SRP19 CNOT9 PLP1 THOC2 DHX38 LSM7 RFC1 MBOAT2 TPT1 MIF CWC22 PRMT5 BTF3 CNOT2 HAT1 TRAPPC4 SF3B1 PARK7 PSMD3 PGM2 POLR2J HDAC1 REEP5 EIF4G1 SRP72 TOMM22 ADA RFC2 CSE1L RBM25 CRMP1 COG6 RANBP1 NAB2 ZNF2 SRP9 POFUT2 DHX9 EIF3K CPO CYTH1 PSD PRKG1 COASY XAB2 PIGO SOD2 RTN1 SETD7 NAPRT SPC25 ADSL LYRM4 SENP3 CUL1 ANXA2 RPS4X EIF3B EIF3F ADSS2 NSF EXOSC7 PWP2 LSG1 EXOSC10 HSP90B1 HMGB2 UMPS HDAC2 RPLP1 GFM2 BRI3 CS SMC1A SNU13 RAB6A GAR1 DDX41 RPA1 BOP1 VPS11 SEC13 SEC24A LCMT2 NUTF2 CETN2 BCKDHA TRAF3IP2 EMC6 EIF3I SRPRB GRWD1 POLR2G ISYNA1 SMPD2 SSB VIT GLS ZDHHC5 DPH5 TSR1 SRP54 RPS15 EXOSC3 POLR2E CCT2 SNRPA RPS21 ZDHHC2 UROD PNP ATPAF1 EMC3 GLRX TRAPPC2 ARF1 HAS1 CCR4 CIAO3 COX6B1 LSM4 PDF PEPC CELF2 RPL31 TRAP MDM2 DPH6 EXOSC1 DPYSL3 AP1M1 TGFBRAP1 AGXT PEBP1 METAP2 POLR2C DNAJC19 MSH6 UBE2I RPS3A UQCRH CTU1 BNIP1 ABCB4 TOP2A PCK2 SEC61B CCL19 TCF25 PTGES3 PRPF18 SLC35A2 RPL21 PSMC4 FLVCR2 NOP2 ZNG1A RPL27 TIMM44 GLUD1 EIF3C SNRNP200 RACK1 TGFBR2 PAIP1 ERH TSN ABCE1 NTF4 PPAT AMT SF3A1 WDR36 DBT SNRPE DLC1 TRMT61A RPL3 PROK2 CDIPT ABCG2 DNA2 TMEM43 CWC15 YRDC RPN2 CCT8 NDC80 YIF1A DIS3 EIF3A HPRT1 TMEM171 POLR2I PGM1 SRSF4 RBM22 PLAA GMPS RPL32 ELF1 DNM2 PES1 U2AF1 CCT7 DUSP12 EMC1 PRPF8 URM1 RCL1 OSBPL2 CYP19A1 CCT6A RPL35 CLK3 RRP8 PRPF19 POLR2F UBA2 SMARCA1 DHX15 H2BC21 UFD1 POLR2H RPS9 DMC1 CPSF3 DKC1 EXOSC4 SKP1 LRR1 DPM1 WDR3 PIKFYVE AK1 ALDOB MPC2 GBP2

Column: 41467_2021_27767_MOESM5_ESM.xlsx-Py_10xUp_sg_oo_deciles_7-9-Gene_Name
Caption: in Oocyst Sporozoites (UOS) and UIS mRNAs resulted in a more stringent list of 10**4**  Supplementary Data 4
Genes (19): NEK1 CPSF3 NOL10 GTF2H4 TRMT112 RCL1 HDAC1 ZDHHC5 LYRM4 RING1 METAP2 UTP4 ERCC2 POLR2E CDC6 DHX38 SLU7 EYA1 CDC40

Column: 41467_2021_27767_MOESM7_ESM.xlsx-Py_TR-SG_only-Gene_Name_or_Symbol
Caption: and undergo two programs of translational repression across their development (Supplementary Data 5 and **6**)  Supplementary Data 6
Genes (26): SMC4 TERT SART1 DDX47 FEN1 CNOT4 HMGB3 EGLN2 DDX23 METTL3 TRMT1 RFC1 DDX27 EIF4G1 CWC22 RNF5 ADA2 PIKFYVE TAMALIN PAIP1 WDR26 NCR1 DPYSL3 MPHOSPH10 DPYSL2 CIAO3
